Paper: PMC10597444 (part 4 of 4)
Gene lists read by software from the paper's tables and supplementary files (Rummagene). Names were converted to human gene symbols, whatever the organism studied; row order is not kept.

Column: atv-43-2143-s005.xlsx-atlas_marker-gene
Genes (2466): A1BG, A2M, AADAC, AAK1, AAMDC, ABCA8, ABCC9, ABCD4, ABCG1, ABHD17A, ABHD5, ABI2, ABI3BP, ABLIM1, ABLIM3, ABTB1, ACAA2, ACACB, ACADVL, ACAT1, ACBD6, ACE, ACKR1, ACSL3, ACTA2, ACTB, ACTG1, ACTG2, ACTN1, ACTN4, ACVRL1, ADAM10, ADAM15, ADAMTS1, ADAMTS9, ADAR, ADCY3, ADCY4, ADCY6, ADD1, ADD3, ADGRA2, ADGRD1, ADGRF5, ADGRG1, ADGRG6, ADGRL2, ADGRL4, ADH1B, ADH5, ADI1, ADIPOR2, ADIRF, ADISSP, ADM5, ADRA2A, ADRA2C, AEBP1, AFAP1, AFAP1L1, AFDN, AGPAT1, AGRN, AGT, AGTR1, AGTRAP, AHNAK2, AIF1L, AIG1, AIP, AK1, AKAP1, AKAP12, AKAP13, AKAP9, AKR1A1, AKR1C1, ALDH1A1, ALDH1A2, ALDH2, ALDH3A2, ALKBH7, ALOX15, AMD1, ANAPC11, ANAPC16, ANAPC5, ANG, ANGPT1, ANGPT2, ANGPTL1, ANGPTL4, ANKRD29, ANKS1A, ANO6, ANP32A, ANP32B, ANTXR1, ANXA1, ANXA2, ANXA3, ANXA4, ANXA5, ANXA6, ANXA8, AOC3, AOPEP, AOX1, AP1S2, AP2A2, AP2B1, AP2M1, APEX1, APLNR, APLP2, APOD, APOE, APOL3, APOLD1, APP, APRT, AQP1, AQP7, AQP9, AREG, ARF4, ARGLU1, ARHGAP1, ARHGAP10, ARHGAP15, ARHGAP18, ARHGAP29, ARHGAP31, ARHGAP44, ARHGAP6, ARHGDIA, ARHGDIB, ARHGEF15, ARHGEF17, ARHGEF25, ARHGEF7, ARID5A, ARID5B, ARL15, ARL2, ARL2BP, ARL3, ARL4A, ARL4D, ARL5B, ARL6IP1, ARL6IP4, ARL6IP5, ARLN, ARPC1A, ARPC1B, ARPC2, ARPC5, ART4, ASAH1, ASAP1, ASPH, ASPHD1, ASPN, ASS1, ATF3, ATF6, ATN1, ATOH8, ATP11C, ATP13A3, ATP1A1, ATP1A2, ATP1B1, ATP1B2, ATP1B3, ATP2A2, ATP2B1, ATP2B4, ATP5F1A, ATP5F1B, ATP5F1D, ATP5F1E, ATP5IF1, ATP5MC1, ATP5MC2, ATP5MC3, ATP5ME, ATP5MF, ATP5MG, ATP5MJ, ATP5MK, ATP5PB, ATP5PD, ATP5PF, ATP5PO, ATP6AP2, ATP6V0E1, ATP6V1D, ATP6V1F, ATP6V1G1, ATP8A1, ATP8B1, ATRAID, ATXN3, ATXN7L3B, AURKAIP1, AVPR1A, AXL, AZIN1, B2M, B4GALT1, BACE2, BAD, BAG1, BAG3, BANF1, BAZ2B, BBX, BCAM, BCAP29, BCAR1, BCAS2, BCHE, BCL3, BCL6, BCL7C, BCR, BDH2, BDP1, BEX3, BEX4, BGN, BHLHE40, BHMT2, BICC1, BICDL1, BLCAP, BLOC1S1, BLVRB, BMP2K, BMPR2, BMX, BNC1, BNC2, BNIP3, BNIP3L, BORCS7, BPTF, BRK1, BSG, BST2, BTF3, BTG1, BTG2, BTN3A2, BTNL9, BZW1, C11orf58, C11orf96, C12orf57, C12orf75, C19orf33, C19orf53, C1QBP, C1QTNF1, C1QTNF2, C1QTNF9, C1R, C1RL, C1S, C1orf115, C1orf122, C1orf21, C2, C21orf91, C2CD4B, C3, C6orf141, C7, C8orf33, CA12, CA4, CA9, CABIN1, CACNA1H, CALB2, CALCOCO2, CALCRL, CALD1, CALM1, CALM2, CALM3, CALR, CALU, CAMK1, CAMK2D, CAMK2G, CAMK2N1, CAMKK2, CAMLG, CAMTA1, CAP1, CAP2, CAPG, CAPN2, CAPZA2, CAPZB, CARD16, CARD8, CARHSP1, CARNS1, CASKIN2, CASP4, CASQ2, CAT, CAV1, CAV2, CAVIN1, CAVIN2, CAVIN3, CBR1, CBX3, CBX5, CBX6, CCDC102B, CCDC107, CCDC25, CCDC3, CCDC47, CCDC69, CCDC80, CCDC85B, CCDC88A, CCL14, CCL2, CCL21, CCL4, CCL5, CCN1, CCN2, CCND1, CCND2, CCNG2, CCNH, CCNI, CCNL1, CCNY, CCSER2, CCT5, CCT7, CCT8, CD151, CD164, CD200, CD248, CD2AP, CD300LG, CD302, CD320, CD34, CD36, CD44, CD46, CD47, CD55, CD58, CD59, CD63, CD74, CD81, CD9, CD93, CD99, CDC25B, CDC37, CDC42BPA, CDC42EP3, CDC42EP5, CDC42SE1, CDC50A, CDH11, CDH13, CDH5, CDH6, CDK2AP1, CDKN1A, CDKN1B, CDKN1C, CDON, CDV3, CEBPB, CEBPD, CELF2, CEMIP2, CEP170, CEP68, CETN2, CFAP36, CFAP97, CFB, CFD, CFH, CFI, CFL2, CFLAR, CGN, CHCHD10, CHCHD2, CHCHD5, CHI3L1, CHLSN, CHMP2A, CHMP4A, CHMP4B, CHP1, CHPF, CHRDL1, CHST12, CHST15, CHURC1, CIAO2B, CIB1, CIITA, CIMAP1B, CIRBP, CISD1, CISD3, CITED2, CKB, CLCN3, CLDN1, CLDN15, CLDN5, CLEC14A, CLEC3B, CLIC1, CLIC3, CLIC4, CLIC5, CLMN, CLNS1A, CLTA, CLTB, CLU, CMBL, CMIP, CMTM3, CMTM8, CMYA5, CNBP, CNDP2, CNIH1, CNN1, CNN3, CNOT6L, CNPY2, CNTNAP3B, COBLL1, COL14A1, COL15A1, COL18A1, COL1A1, COL1A2, COL25A1, COL3A1, COL4A1, COL4A2, COL5A2, COL5A3, COL6A1, COL6A2, COL6A3, COLEC11, COLEC12, COMMD6, COMT, COMTD1, COPE, COPRS, COPS6, COPS9, COPZ1, COPZ2, COQ10B, COTL1, COX14, COX17, COX20, COX4I1, COX4I2, COX5A, COX5B, COX6A1, COX6B1, COX6C, COX7A1, COX7A2, COX7B, COX7C, COX8A, COXFA4, COXFA4L2, CPA4, CPD, CPE, CPEB4, CPED1, CPNE8, CPQ, CPVL, CPXM1, CPXM2, CRB2, CREM, CRIM1, CRIP1, CRIP2, CRISPLD2, CRLS1, CRTAP, CRTC3, CRYAB, CRYBG3, CSDE1, CSGALNACT1, CSNK1A1, CSRNP1, CSRP1, CSRP2, CST3, CSTB, CTBP2, CTDSPL, CTHRC1, CTNNAL1, CTNNB1, CTNNBIP1, CTNND1, CTSC, CTSD, CTSF, CTSH, CTSL, CTSS, CTSZ, CTTN, CTTNBP2NL, CUTA, CUX1, CX3CL1, CXADR, CXCL12, CXCL2, CXCR4, CYB5A, CYB5B, CYB5R3, CYBA, CYBRD1, CYC1, CYCS, CYGB, CYSLTR1, CYSTM1, CYTL1, CYYR1, CZIB, DAAM1, DAAM2, DAB2, DACT3, DAD1, DAPK1, DBI, DCBLD1, DCBLD2, DCN, DCTN2, DCTN3, DDAH2, DDIT4, DDOST, DDR2, DDT, DDX1, DDX10, DDX17, DDX21, DDX3X, DDX3Y, DECR1, DEGS1, DENND3, DEPP1, DES, DGCR6L, DGKE, DHCR7, DHRS3, DHRS7, DIAPH2, DICER1, DIP2A, DIPK1B, DIPK2B, DIS3, DIXDC1, DKK3, DLC1, DLGAP4, DLL4, DMD, DMKN, DMPK, DMTN, DNAJA1, DNAJB1, DNAJB4, DNAJB9, DNAJC19, DNASE1L3, DNM3, DNPH1, DOC2B, DOCK1, DOCK5, DOCK6, DOCK9, DPP4, DPY19L2, DPY30, DRAP1, DSC2, DSC3, DSE, DSG2, DSP, DST, DSTN, DTWD1, DUSP1, DUSP23, DYNC1H1, DYNLL1, DYNLRB1, DYNLT1, EBF1, EBF2, EBNA1BP2, EBPL, ECE1, ECH1, ECHDC2, ECI1, ECM2, ECRG4, ECSCR, EDN1, EDNRA, EDNRB, EEA1, EEF1A1, EEF1B2, EEF1D, EEF2, EFCAB14, EFEMP1, EFEMP2, EFHD1, EFHD2, EFNA1, EFNB1, EFNB2, EGFL7, EGLN1, EGR1, EHD2, EHD4, EID1, EIF1, EIF1AX, EIF1AY, EIF1B, EIF2AK2, EIF3E, EIF3H, EIF3K, EIF3M, EIF4A1, EIF4A2, EIF4A3, EIF4B, EIF4G2, EIF5A, EIF5B, ELF1, ELK3, ELL2, ELN, ELOB, ELOC, EMB, EMC10, EMC7, EMCN, EMD, EMP1, EMP2, EMP3, ENAH, ENDOD1, ENG, ENO1, ENOSF1, ENPEP, ENPP2, ENSA, ENTPD1, ENTREP1, ENY2, EPAS1, EPB41L2, EPB41L3, EPC1, EPHA4, EPHB4, EPHB6, EPHX1, EPS15, EPS8, ERC1, ERG, ERH, ERICH1, ERLEC1, ERP29, ERRFI1, ESAM, ESD, ETFB, ETS1, ETS2, EVA1B, EVA1C, EXOC6, EZR, F10, F2R, F8, FABP4, FABP5, FADS3, FAM107A, FAM107B, FAM110D, FAM133B, FAM13C, FAM162A, FAM162B, FAM241A, FAM3C, FAM43A, FAM89A, FAM89B, FARP1, FAT4, FAU, FBL, FBLIM1, FBLN1, FBLN2, FBLN5, FBN1, FBXO2, FBXO32, FDPS, FERMT2, FGF2, FGF7, FGFR1, FGL2, FHL1, FHL2, FHL5, FILIP1, FILIP1L, FIS1, FKBP11, FKBP1A, FKBP2, FKBP3, FKBP4, FKBP5, FKBP8, FKBP9, FLI1, FLNA, FLNB, FLNC, FLRT2, FLRT3, FLT1, FLT4, FMC1, FMO2, FMOD, FN1, FNBP1L, FNIP2, FOS, FOSB, FOSL2, FOXC1, FOXC2, FOXN3, FOXP1, FRAS1, FRMD4B, FRMD6, FRYL, FRZB, FSCN1, FSTL1, FTH1, FTL, FUNDC2, FUS, FXYD1, FXYD6, FYN, FZD4, FZD6, GABARAP, GABARAPL1, GABARAPL2, GADD45B, GADD45G, GADD45GIP1, GALNT1, GALNT15, GAMT, GAPDH, GARRE1, GAS1, GAS6, GATA2, GATA6, GBP4, GCA, GCSH, GEM, GFOD1, GFPT1, GFPT2, GFUS, GGT5, GHITM, GIMAP1, GIMAP4, GIMAP6, GIMAP7, GIMAP8, GJA1, GJA4, GJA5, GJC1, GJC2, GLRX5, GLS, GLT8D2, GLUL, GMFG, GNAI2, GNAQ, GNAS, GNB4, GNG11, GNG12, GOLM1, GOLM2, GOPC, GPI, GPIHBP1, GPM6A, GPNMB, GPR146, GPRC5B, GPRC5C, GPRIN3, GPX3, GPX4, GPX8, GRK5, GRN, GSDMD, GSN, GSTM3, GSTO1, GSTP1, GTF2A2, GTF2H5, GTF2I, GUCY1A1, GUCY1A2, GUCY1B1, GUK1, GUSB, GYPC, H1-10, H2AJ, H3-3A, H3-3B, H4C3, H6PD, HACD1, HACL2, HAGH, HAPLN3, HAS1, HCFC1R1, HDAC7, HDDC2, HDGF, HDGFL3, HDLBP, HEBP1, HEG1, HERC1, HERC2, HERPUD1, HES1, HES4, HEY1, HGF, HHEX, HIC1, HIF1A, HIF3A, HIGD1B, HIGD2A, HINT1, HIP1R, HIPK2, HIPK3, HLA-A, HLA-B, HLA-C, HLA-DMA, HLA-DMB, HLA-DOA, HLA-DPA1, HLA-DPB1, HLA-DQA1, HLA-DQA2, HLA-DQB1, HLA-DRA, HLA-DRB1, HLA-E, HLA-F, HMBOX1, HMCN1, HMGB1, HMGN1, HMGN2, HMGN3, HNMT, HNRNPA1, HNRNPA2B1, HNRNPAB, HNRNPU, HOMER3, HOXD8, HOXD9, HP, HP1BP3, HRCT1, HS3ST1, HSD17B10, HSD17B11, HSD17B12, HSD17B6, HSDL2, HSP90AA1, HSP90AB1, HSP90B1, HSPA12B, HSPA1A, HSPA1B, HSPA5, HSPA8, HSPB1, HSPB2, HSPB6, HSPD1, HSPE1, HSPG2, HSPH1, HTRA1, HYAL2, HYI, IAH1, ICAM1, ICAM2, ID1, ID2, ID3, ID4, IDH3G, IDS, IER2, IER3, IER5, IER5L, IFI16, IFI27, IFI27L2, IFI44, IFI44L, IFI6, IFIT1, IFIT3, IFITM1, IFITM3, IFNGR1, IFRD1, IFT25, IFT57, IGBP1, IGF1, IGF1R, IGF2R, IGFBP2, IGFBP3, IGFBP4, IGFBP5, IGFBP6, IGFBP7, IL13RA1, IL18, IL1R1, IL32, IL33, IL3RA, IL6ST, ILK, IMPDH2, INAFM1, INHBB, INMT, INPP1, INPP4B, INPP5A, INSIG1, INTS6, IPO11, IPO5, IRAG1, IRF1, ISCU, ISG15, ISOC2, ISYNA1, ITGA1, ITGA5, ITGA6, ITGA7, ITGA8, ITGA9, ITGB1, ITGB1BP1, ITGB4, ITGB5, ITGB8, ITIH5, ITLN1, ITM2A, ITM2B, ITM2C, ITPKB, ITPKC, ITPR1, ITPR2, ITPRID2, ITSN1, ITSN2, IVNS1ABP, JADE1, JAG1, JAG2, JAK1, JAM2, JCAD, JUN, JUNB, JUND, JUP, KALRN, KANK2, KANK3, KBTBD11, KCNAB1, KCNE4, KCNJ8, KCNMB1, KCTD12, KDELR1, KDR, KGD4, KIAA0040, KIAA1217, KIAA1671, KIF22, KLF10, KLF2, KLF4, KLF6, KLF7, KLF9, KLHL23, KLHL3, KLHL4, KLK11, KRT10, KRT18, KRT19, KRT8, KRTCAP2, LAMA4, LAMA5, LAMB1, LAMB2, LAMC1, LAP3, LAPTM4A, LAPTM5, LAYN, LBH, LBR, LDB2, LDB3, LDHA, LDHB, LDOC1, LEPR, LEPROTL1, LFNG, LGALS1, LGALS2, LGALS3, LGALS3BP, LGALS8, LGI4, LHFPL6, LHX6, LIFR, LIMA1, LIMCH1, LIMS1, LIMS2, LITAF, LMAN2, LMCD1, LMNA, LMO2, LMO4, LMOD1, LNX1, LOX, LPAR6, LPCAT2, LPCAT4, LPL, LPP, LRATD2, LRP1, LRP2, LRP5, LRPAP1, LRRC1, LRRC32, LRRC75A, LRRC8A, LRRFIP1, LSM3, LSM4, LSM7, LTBP1, LTBP3, LTBP4, LTBR, LTC4S, LUC7L3, LXN, LY6E, LY96, LYN, LYST, LYVE1, LYZ, MACF1, MAF, MAF1, MAFB, MAFF, MAGED2, MAGI1, MALL, MAML2, MAN1A1, MAP1B, MAP1LC3A, MAP1LC3B, MAP3K1, MAP3K20, MAP3K8, MAP4, MAP4K5, MAP7D3, MAPK10, MAPRE2, MARCKS, MARCKSL1, MAST4, MAT2A, MBNL1, MBP, MBTPS1, MCAM, MCF2L, MCFD2, MCL1, MCTP1, MDFIC, MDH1, MDH2, MDK, MDM4, MEA1, MECOM, MED10, MEDAG, MEF2C, MEF2D, MEIS2, MEOX1, MEOX2, MET, METRN, METRNL, METTL26, METTL5, MFAP2, MFAP4, MFGE8, MGAT1, MGAT4A, MGAT4C, MGLL, MGMT, MGP, MGST1, MGST2, MGST3, MICAL3, MICOS10, MICOS13, MICU3, MIDN, MIF, MIGA1, MIS18BP1, MKLN1, MLEC, MLPH, MLXIP, MMP23B, MMP24OS, MMP28, MMRN1, MMRN2, MOB2, MORF4L1, MORF4L2, MPC1, MPDZ, MPG, MPP7, MPRIP, MPST, MPZL1, MPZL2, MRC1, MRFAP1, MRGPRF, MRPL17, MRPL18, MRPL2, MRPL20, MRPL21, MRPL23, MRPL27, MRPL32, MRPL33, MRPL34, MRPL4, MRPL40, MRPL41, MRPL43, MRPL51, MRPL52, MRPL54, MRPS21, MRPS26, MRPS33, MRPS6, MRTFB, MSLN, MSRB2, MSRB3, MST1, MT-ATP6, MT-ATP8, MT-CO1, MT-CO2, MT-CO3, MT-CYB, MT-ND1, MT-ND2, MT-ND3, MT-ND4, MT-ND4L, MT-ND5, MT1A, MT1E, MT1F, MT1G, MT1M, MT1X, MT2A, MTHFD2, MTLN, MTPN, MTUS1, MUC16, MVP, MX1, MXD4, MXI1, MXRA7, MXRA8, MYADM, MYC, MYCT1, MYDGF, MYH10, MYH11, MYH9, MYL12B, MYL6, MYL6B, MYL9, MYLIP, MYLK, MYO10, MYO1B, MYO1C, MYO6, MYOCD, MYOF, MYOM1, MYOZ1, MYRF, MYRIP, MZT2A, MZT2B, NABP1, NACA, NAMPT, NANS, NAP1L1, NARF, NASP, NAV1, NAXE, NBEAL1, NBL1, NCK1, NCK2, NCKAP1, NCOA3, NCOA7, NCS1, NDFIP1, NDN, NDRG1, NDRG2, NDUFA1, NDUFA11, NDUFA12, NDUFA13, NDUFA2, NDUFA3, NDUFA5, NDUFA6, NDUFAB1, NDUFAF2, NDUFAF3, NDUFAF8, NDUFB1, NDUFB10, NDUFB11, NDUFB2, NDUFB4, NDUFB7, NDUFB8, NDUFB9, NDUFC1, NDUFC2, NDUFS2, NDUFS4, NDUFS5, NDUFS6, NDUFS7, NDUFS8, NDUFV2, NDUFV3, NEDD9, NENF, NEO1, NES, NET1, NEURL1B, NEXN, NFASC, NFAT5, NFE2L1, NFIA, NFIL3, NFIX, NFKBIA, NFKBIZ, NHERF1, NHERF2, NHP2, NHSL2, NIBAN1, NICOL1, NID1, NIPSNAP2, NKTR, NLRP1, NME1, NME4, NNMT, NOAZFP, NOL3, NOL7, NOP10, NOP53, NOSTRIN, NOTCH1, NOTCH3, NOTCH4, NPC2, NPDC1, NPEPPS, NPM1, NPNT, NPR1, NPTN, NR2F1, NR2F2, NR3C1, NR4A1, NR4A2, NR4A3, NRGN, NRIP1, NRIP2, NRN1, NRP1, NRP2, NSA2, NSD3, NSG1, NSMCE1, NSUN6, NT5C, NT5C3B, NT5DC2, NT5E, NTAN1, NTN4, NTPCR, NTRK2, NTRK3, NTS, NUAK1, NUCB2, NUCKS1, NUCLEOLIN, NUDC, NUDT14, NUDT4, NUFIP2, NUPR1, NXN, OAF, OAT, OAZ1, OAZ2, OBSL1, OCIAD2, ODC1, ODF2L, OGN, OLFM1, OLFML2A, OPTN, ORAI1, OSBPL1A, OSMR, OSR1, OST4, OSTC, P4HB, P4HTM, PABPC1, PABPC4, PACSIN2, PAK2, PALD1, PALLD, PALM, PALMD, PAM, PAPSS2, PARD6B, PARD6G, PARK7, PARM1, PARP14, PARP9, PARVA, PAWR, PAXX, PBX1, PBXIP1, PCBD1, PCBP1, PCBP2, PCDH1, PCDH12, PCDH19, PCDH9, PCF11, PCGF5, PCMTD1, PCNP, PCNX1, PCNX4, PCOLCE, PCOLCE2, PCSK5, PCYOX1, PDAP1, PDCD4, PDCD5, PDCL3, PDE1A, PDE2A, PDE3A, PDE4B, PDE5A, PDGFA, PDGFB, PDGFRB, PDGFRL, PDHA1, PDIA3, PDIA5, PDK4, PDLIM1, PDLIM2, PDLIM3, PDLIM4, PDLIM5, PDLIM7, PDPN, PDXK, PEBP1, PECAM1, PEPD, PER1, PER3, PERP, PET100, PFDN2, PFDN5, PFN1, PGAM1, PGF, PGLS, PGM5, PGRMC2, PHACTR2, PHACTR4, PHB1, PHB2, PHGDH, PHLDA1, PHLDA2, PHLDB1, PHLDB2, PHPT1, PHYHIP, PIEZO1, PIEZO2, PIK3C2A, PIK3C2B, PIK3R1, PIK3R3, PIM3, PIN1, PKHD1L1, PKIG, PKM, PKN1, PKP4, PLA2G2A, PLA2G5, PLAAT4, PLAC9, PLAT, PLAUR, PLCB1, PLCG2, PLD3, PLEKHH3, PLEKHO1, PLIN2, PLIN5, PLK2, PLLP, PLN, PLOD2, PLP2, PLPP1, PLPP3, PLS3, PLSCR1, PLSCR4, PLTP, PLVAP, PLXDC2, PLXNA2, PMEPA1, PML, PMP22, PMVK, PNISR, PNP, PNPLA2, PNRC1, PODN, PODXL, POLE4, POLR2F, POLR2I, POLR2J, POLR2K, POLR2L, POMP, POSTN, PPA1, PPARG, PPDPF, PPFIBP1, PPIA, PPIB, PPP1CB, PPP1R10, PPP1R12A, PPP1R12B, PPP1R12C, PPP1R14A, PPP1R14B, PPP1R15A, PPP1R1A, PPP1R2, PPP1R7, PPP2R5A, PPP3CA, PRAG1, PRCP, PRDX1, PRDX2, PRDX4, PRDX5, PRDX6, PRELID1, PRELP, PREX1, PREX2, PRG4, PRKAA2, PRKAG2, PRKG1, PRMT1, PRNP, PROCR, PROX1, PRRX1, PRSS23, PRXL2A, PSAP, PSIP1, PSMB1, PSMB6, PSMB8, PSMB9, PSMC3, PSMC5, PSMD4, PSMD8, PSME1, PSME2, PTEN, PTGDS, PTGIS, PTGS1, PTH1R, PTK2, PTMA, PTMS, PTN, PTP4A2, PTP4A3, PTPN12, PTPN14, PTPRA, PTPRB, PTPRE, PTPRF, PTPRG, PTPRM, PTTG1IP, PTX3, PXDN, PXN, PYCARD, PYGL, QKI, QSOX1, RAB11A, RAB11FIP1, RAB13, RAB27A, RAB31, RAB34, RAB3C, RABAC1, RAC1, RACK1, RAD21, RAD23A, RALGAPA2, RAMP1, RAMP2, RAMP3, RAP1A, RAPGEF1, RAPGEF2, RAPGEF3, RAPGEF5, RAPH1, RARRES1, RARRES2, RASA4, RASD1, RASGRP2, RASGRP3, RASIP1, RASL11A, RASL12, RASSF3, RASSF7, RASSF8, RASSF9, RBBP7, RBMS3, RBMX, RBP1, RBP4, RBP7, RBPJ, RBPMS, RBPMS2, RCAN1, RCAN2, RCN1, RCSD1, RDX, REC8, REEP1, REEP3, REEP5, RELN, REM1, RERG, RERGL, REV3L, REXO2, RFC1, RFLNB, RGCC, RGL2, RGS16, RGS3, RGS5, RHOB, RHOBTB3, RHOC, RHOJ, RHOQ, RHOU, RILPL2, RNASE1, RNASEH2C, RNASET2, RNF125, RNF144B, RNF152, RNF213, RNF24, RNF7, RNH1, RNMT, ROBO4, ROCK1, ROCK2, ROMO1, RPA3, RPAIN, RPGR, RPL10, RPL10A, RPL11, RPL12, RPL13, RPL13A, RPL14, RPL15, RPL17, RPL18, RPL18A, RPL19, RPL21, RPL22, RPL23, RPL23A, RPL24, RPL26, RPL27, RPL27A, RPL28, RPL29, RPL3, RPL30, RPL31, RPL32, RPL34, RPL35, RPL35A, RPL36, RPL36A, RPL36AL, RPL37, RPL37A, RPL38, RPL39, RPL4, RPL41, RPL5, RPL6, RPL7, RPL7A, RPL8, RPL9, RPLP0, RPLP1, RPLP2, RPN2, RPS10, RPS11, RPS12, RPS13, RPS14, RPS15, RPS15A, RPS16, RPS17, RPS18, RPS19, RPS2, RPS20, RPS21, RPS23, RPS24, RPS25, RPS27, RPS27A, RPS27L, RPS28, RPS29, RPS3, RPS3A, RPS4X, RPS4Y1, RPS5, RPS6, RPS8, RPS9, RPSA, RRAD, RRAS, RSL1D1, RSL24D1, RTL8A, RTL8C, RTN3, RTN4, RUNX1T1, RWDD1, RYBP, S100A10, S100A11, S100A16, S100A4, S100A6, S100A8, S100A9, S1PR1, SAP18, SARAF, SASH1, SAT1, SAT2, SBDS, SBF2, SBSPON, SCARB1, SCARB2, SCARF1, SCN1B, SCN3A, SCN3B, SCN4B, SCOC, SCPEP1, SDC4, SDCBP, SDF2L1, SDHD, SEC11A, SEC11C, SEC14L1, SEC61A1, SEC61B, SEC61G, SEC62, SEC63, SELENBP1, SELENOF, SELENOK, SELENOM, SELENON, SELENOP, SELENOW, SELP, SEM1, SEMA3A, SEMA3B, SEMA3C, SEMA3D, SEMA3F, SEMA3G, SEMA5A, SEMA6A, SENP7, SERBP1, SERF2, SERP1, SERPINB1, SERPINB6, SERPINF1, SERPING1, SERPINI1, SERTAD1, SERTAD3, SESN3, SET, SF1, SF3B5, SF3B6, SFPQ, SFRP1, SFT2D2, SGCA, SGCB, SGCE, SGK1, SH2D3C, SH3BGRL, SH3BGRL2, SH3BGRL3, SH3BP5, SH3KBP1, SHANK3, SHC1, SHC2, SHE, SHPRH, SIRPA, SIVA1, SKAP2, SKIL, SKP1, SLC16A1, SLC1A5, SLC20A1, SLC22A23, SLC24A1, SLC25A25, SLC25A3, SLC25A4, SLC25A5, SLC25A6, SLC27A3, SLC2A3, SLC2A4RG, SLC38A1, SLC38A2, SLC39A10, SLC39A8, SLC3A2, SLC40A1, SLC41A3, SLC4A4, SLC7A2, SLC7A8, SLC8A1, SLCO2A1, SLCO3A1, SLCO4A1, SLFN11, SLFN5, SLIRP, SLIT3, SLMAP, SLPI, SMAD1, SMARCA2, SMARCD3, SMDT1, SMIM10, SMIM10L1, SMIM12, SMIM19, SMIM26, SMIM3, SMOC2, SMPD3, SMTN, SMYD2, SNCA, SNCAIP, SNCG, SND1, SNF8, SNRPD2, SNRPE, SNRPF, SNRPN, SNTA1, SNTB2, SNU13, SNX2, SOCS2, SOCS3, SOD1, SOD2, SOD3, SON, SORBS1, SORBS2, SORBS3, SORT1, SOS1, SOX17, SOX18, SOX4, SP100, SP110, SPARC, SPARCL1, SPCS1, SPCS2, SPECC1, SPEG, SPHK1, SPNS2, SPOP, SPRED1, SPRY1, SPRY2, SPTAN1, SPTBN1, SPTLC2, SQLE, SQSTM1, SRGAP3, SRGN, SRI, SRP14, SRPX, SSB, SSBP1, SSPN, SSR2, SSR3, SSR4, SSU72, ST13, ST3GAL5, ST6GAL1, STAB1, STAB2, STARD7, STAT1, STAU1, STC1, STEAP4, STING1, STMN1, STOM, STOML2, STON2, STOX2, STUB1, STX12, STX7, STXBP1, STXBP6, SUCLG1, SUCNR1, SUDS3, SULF1, SULF2, SUMF2, SUMO2, SUMO3, SURF1, SUSD5, SVIL, SWAP70, SYNE1, SYNE2, SYNGR2, SYNJ2, SYNM, SYNPO, SYNPO2, SYPL1, SYT11, SYT15, SYT4, SYTL2, TACC1, TAGLN, TAGLN2, TALDO1, TAMALIN, TAOK2, TAP1, TBC1D1, TBC1D2B, TBCA, TBX1, TBX2, TC2N, TCEA1, TCEAL2, TCEAL3, TCEAL4, TCF15, TCF21, TCF25, TCF4, TCIM, TCN2, TEAD1, TECR, TEK, TES, TESC, TFF3, TFG, TFPI, TFRC, TGFB1I1, TGFBI, TGFBR2, TGFBR3, TGM1, TGM2, TGOLN2, THBD, THBS1, THBS4, THOC2, THOC7, THRA, THSD7A, THUMPD1, THY1, TIE1, TIMM13, TIMM8B, TIMP1, TIMP2, TIMP3, TIMP4, TINAGL1, TIPARP, TJP1, TLE1, TLE5, TLK1, TLL1, TLN1, TM4SF1, TM4SF18, TM6SF1, TMBIM1, TMBIM4, TMED10, TMED2, TMED3, TMED4, TMED5, TMEM123, TMEM147, TMEM14B, TMEM14C, TMEM151A, TMEM160, TMEM176A, TMEM176B, TMEM204, TMEM205, TMEM230, TMEM256, TMEM258, TMEM273, TMEM37, TMEM47, TMEM50A, TMEM51, TMEM59, TMEM70, TMEM88, TMEM98, TMOD1, TMOD3, TMPO, TMSB10, TMSB4X, TMT1A, TMTC1, TMX4, TNFAIP2, TNFRSF10D, TNFRSF11A, TNFRSF1A, TNFRSF1B, TNFRSF4, TNFSF10, TNFSF12, TNS1, TNS2, TNXB, TOB1, TOB2, TOMM20, TOMM7, TOR1AIP2, TPBG, TPD52L1, TPI1, TPM1, TPM2, TPM3, TPM4, TPPP3, TPST2, TPT1, TRAPPC2L, TRIB1, TRIM22, TRIM44, TRIOBP, TRIP6, TRMT112, TSC22D1, TSC22D3, TSEN34, TSHZ2, TSN, TSPAN12, TSPAN13, TSPAN14, TSPAN18, TSPAN2, TSPAN3, TSPAN4, TSPAN5, TSPAN7, TSPO, TSPYL1, TSPYL2, TSR2, TSR3, TSTD1, TTC17, TTF1, TTLL7, TTN, TUBA1A, TUBA1B, TUBA1C, TUBB, TUBB4B, TUBB6, TUFM, TUSC3, TWSG1, TXN, TXNDC15, TXNIP, TYMP, TYROBP, UACA, UAP1, UBA2, UBA52, UBB, UBC, UBE2D2, UBE2D3, UBE2M, UBE2N, UBE2S, UBE2V2, UBL5, UBXN1, UBXN6, UGCG, UGP2, UNC5B, UPK1B, UPK3B, UPP1, UQCC2, UQCC5, UQCR10, UQCR11, UQCRB, UQCRC1, UQCRC2, UQCRFS1, UQCRH, UQCRQ, USHBP1, USP31, UTRN, UXT, VAMP2, VAMP5, VAMP8, VAPA, VAV3, VCAM1, VCAN, VCL, VDAC1, VDAC2, VDAC3, VEGFB, VEGFC, VGLL3, VIM, VIPR1, VKORC1, VMP1, VPS13A, VPS28, VPS29, VPS35L, VPS36, VSIG2, VSIR, VSTM4, VTI1B, VTN, VWA1, VWF, WARS1, WASHC3, WDR1, WFDC1, WFDC2, WFS1, WLS, WSB1, WT1, WTIP, WWP1, WWTR1, XAF1, XBP1, YAP1, YBX1, YBX3, YES1, YIF1A, YIPF4, YPEL2, YPEL3, YWHAE, YWHAQ, ZBED11, ZBTB16, ZBTB38, ZC3HAV1, ZCRB1, ZDHHC14, ZDHHC17, ZEB2, ZFAND5, ZFHX3, ZFP36, ZFP36L1, ZFP36L2, ZFYVE21, ZMYND8, ZNF331, ZNF385D, ZNF428, ZNF521, ZNF580, ZNF703, ZNF706, ZRANB2, ZYX
